Paper: PMC9139593
Source: Rummagene, which extracts columns of genes from supplementary tables. Genes are given as human symbols even where the study used another organism, and not in the table's order.

Column: brainsci-12-00677.nxml--Cytokine_Chemokine
Caption: and CCL5, the values were significantly higher in the later sample (p < 0.05; **Table 1**)  Comparison of mean values of the first hour of MD (h1) with the fourth hour (h4). Pearson’s correlation coefficient was calculated showing a significant positive correlation of the values for IL-1β, CCL2, CCL3 and CCL5 (n = 12, p < 0.05)IL1-βIL-6IL-10CCL2CCL3CCL5
Genes (5): CCL3 CCL5 IL6 CCL2 IL10
